Paper: PMC5776094
Gene lists read by software from the paper's tables and supplementary files (Rummagene). Names were converted to human gene symbols, whatever the organism studied; row order is not kept.

Column: fphar-08-00923.nxml--Gene_name
Caption: overlap patient is shown in Figure 1A. The demographic characteristics of 15 allopurinol-SCARs and **2**  Genes significantly methylated in allopurinol-SCARs when compared with allopurinol-tolerant controlsPSORS1C1PRKCZSFRS8–OR5H15SLC6A19SYNE1RANBP3LPRDM15DUSP22PSORS1C3FLJ32810NCOR2FARS2FAM134BRNF39NBPF4DCHS2LOC168474MAGI2DYNC2H1PTGFRNDYNLL1TOP1MTSFRS9SCGNMSRA
Genes (23): DCHS2, DUSP22, DYNC2H1, DYNLL1, FARS2, MAGI2, MSRA, NBPF4, NCOR2, OR5H15, PRDM15, PRKCZ, PSORS1C1, PTGFRN, RANBP3L, RETREG1, RNF39, SCGN, SFSWAP, SLC6A19, SRSF9, SYNE1, TOP1MT
